Paper: PMC4276042
Gene lists read by software from the paper's tables and supplementary files (Rummagene). Names were converted to human gene symbols, whatever the organism studied; row order is not kept.

Column: v1.xml-Table_1-Subunit
Genes (9): PIK3C2B PIK3C2G PIK3C3 PIK3CB PIK3CD PIK3R1 PIK3R2 PIK3R3 PIK3R6
